Paper: PMC3663489
Source: Rummagene, which extracts columns of genes from supplementary tables. Genes are given as human symbols even where the study used another organism, and not in the table's order.

Column: ijn-8-1451.nxml--Target_gene_for_mouse
Caption: p53MDM2p21GADD45αCOX-2XRCC1XRCC3ERCC1
Genes (6): ERCC1, MDM2, PTGS2, TCEAL1, XRCC1, XRCC3
